Paper: PMC6995662
Gene lists read by software from the paper's tables and supplementary files (Rummagene). Names were converted to human gene symbols, whatever the organism studied; row order is not kept.

Column: peerj-08-8349-s002.docx-1-Gene
Caption: (highlighted with red circles in Fig. 5); their enlarged Mountain plots are shown in **Figs. S1**  Supplemental Figures  Click here for additional data file
Genes (42): AKR1B10 ALK B4GALNT4 BARX1 BCL2L15 BPIFA1 CALCA CGREF1 CYP24A1 DDN DLL3 EGFR ERBB3 ERN2 FGB FGG FHIT GALNT17 GNG4 GPR15 GSTM1 HHLA2 HPDL HPGD KRAS LGALS4 MCM10 MDM2 MGMT MSMB MYBL2 PCSK1 POU4F1 PRAME RCOR2 RET RUMY1 UBE2C UCHL1 UGT3A1 YBX2 ZYG11A

Column: peerj-08-8349-s002.docx-2-Gene
Caption: (highlighted with red circles in Fig. 5); their enlarged Mountain plots are shown in **Figs. S1**  Supplemental Figures  Click here for additional data file
Genes (47): AKR1B10 ALK ANKRD45 B4GALNT4 CA6 CALML3 CD40 CHRNA5 CPXM1 CYBA DUSP6 EGFR ERBB3 FGF11 FHIT GALNT17 GLDC GNLY GPR152 GSTM1 GTSF1 HTR2B KRAS LCK LEAP2 MDM2 MET MGMT MMD MMP25 NAT2 OLFM4 PAX8 PCDHB11 PXMP4 RET RNASE6 SPAG6 SRARP SRGN SSMEM1 STAT1 SULT4A1 TCP11 UCHL1 ZFP28 ZNF572

Column: peerj-08-8349-s002.docx-3-Gene
Caption: (highlighted with red circles in Fig. 5); their enlarged Mountain plots are shown in **Figs. S1**  Supplemental Figures  Click here for additional data file
Genes (37): ABI1 ALK ATG12 BRD7 CAMTA1 CFAP418 COX7C DDX41 DNAJA3 FEM1C GSTM1 ICMT INTS8 LCK MDM2 MET MGMT MGRN1 MLLT10 N4BP1 NMRAL1 PGGT1B PLEKHF2 PRELID1 RAB18 RASSF2 RET SH3BGR STAT1 TAF7 TMEM167A TSPAN17 UBR5 UIMC1 WAC YME1L1 ZFAT

Column: peerj-08-8349-s002.docx-3-Gene_1
Caption: (highlighted with red circles in Fig. 5); their enlarged Mountain plots are shown in **Figs. S1**  Supplemental Figures  Click here for additional data file
Genes (36): ARFGAP3 ATAD2 CD164 CHRAC1 CPNE3 DYRK1A EFCAB6 FIG4 GDI2 GET1 GNB1 GTPBP4 HMGN1 IMPACT LCA5L MRPS30 NUP155 OSTM1 PACSIN2 PANK4 PEX10 RAB21 SEC63 SMPD2 SPATA7 STAU1 TBC1D15 TMEM68 TPD52 TRAPPC6B TRAPPC9 TTC8 VPS26C ZBTB10 ZBTB24 ZFP64
